Paper: PMC7141005 (part 3 of 3)
Source: Rummagene, which extracts columns of genes from supplementary tables. Genes are given as human symbols even where the study used another organism, and not in the table's order.

Column: ADVS-7-1902880-s002.xls-All_marker_genes-Unnamed_178
Caption: Supplemental Table 1  Click here for additional data file
Genes (6): ERAL1, FAM32A, EDF1, RACGAP1, LRRFIP1, PLXDC1

Column: ADVS-7-1902880-s002.xls-All_marker_genes-Unnamed_179
Caption: Supplemental Table 1  Click here for additional data file
Genes (6): ERN1, FANCE, RAD21, PNMA3, EFNA2, LST1

Column: ADVS-7-1902880-s002.xls-All_marker_genes-Unnamed_180
Caption: Supplemental Table 1  Click here for additional data file
Genes (5): FDX1, POLR2A, LY86, ESYT1, RAD50

Column: ADVS-7-1902880-s002.xls-All_marker_genes-Unnamed_181
Caption: Supplemental Table 1  Click here for additional data file
Genes (6): LYL1, FEZ2, RANBP3, ESPL1, EXOC2, POU6F1

Column: ADVS-7-1902880-s002.xls-All_marker_genes-Unnamed_182
Caption: Supplemental Table 1  Click here for additional data file
Genes (6): MAN2C1, RB1, PPWD1, FBXL8, FH, FBRS

Column: ADVS-7-1902880-s002.xls-All_marker_genes-Unnamed_183
Caption: Supplemental Table 1  Click here for additional data file
Genes (6): MAP2K1, FBXO24, RBL1, FKBP15, FBXO3, PSD

Column: ADVS-7-1902880-s002.xls-All_marker_genes-Unnamed_184
Caption: Supplemental Table 1  Click here for additional data file
Genes (6): PSMD2, MAP3K11, FCAR, RC3H2, FLT1, FBXO31

Column: ADVS-7-1902880-s002.xls-All_marker_genes-Unnamed_185
Caption: Supplemental Table 1  Click here for additional data file
Genes (6): MAP3K3, FBXW4, PTPN4, FCN2, RGS9, FOLR2

Column: ADVS-7-1902880-s002.xls-All_marker_genes-Unnamed_186
Caption: Supplemental Table 1  Click here for additional data file
Genes (6): FPR2, FCRL2, PTPRCAP, MAPK14, FLT4, RNF167

Column: ADVS-7-1902880-s002.xls-All_marker_genes-Unnamed_187
Caption: Supplemental Table 1  Click here for additional data file
Genes (6): RNF6, FGF8, MAPK6, FXYD7, RAD9A, FTL

Column: ADVS-7-1902880-s002.xls-All_marker_genes-Unnamed_188
Caption: Supplemental Table 1  Click here for additional data file
Genes (6): RAE1, RPA1, G6PC3, FIP1L1, FYCO1, MARCO

Column: ADVS-7-1902880-s002.xls-All_marker_genes-Unnamed_189
Caption: Supplemental Table 1  Click here for additional data file
Genes (6): RRM1, FLT3, GALNT8, MARK3, GABARAP, RASA2

Column: ADVS-7-1902880-s002.xls-All_marker_genes-Unnamed_190
Caption: Supplemental Table 1  Click here for additional data file
Genes (6): RBM5, MBOAT7, RRM2, GLB1, GCC1, FMO1

Column: ADVS-7-1902880-s002.xls-All_marker_genes-Unnamed_191
Caption: Supplemental Table 1  Click here for additional data file
Genes (5): SAC3D1, GIMAP4, MED13L, GLRX2, RGS1

Column: ADVS-7-1902880-s002.xls-All_marker_genes-Unnamed_192
Caption: Supplemental Table 1  Click here for additional data file
Genes (6): RPL38, SASH3, GIPC1, GORASP1, MEFV, FOXM1

Column: ADVS-7-1902880-s002.xls-All_marker_genes-Unnamed_193
Caption: Supplemental Table 1  Click here for additional data file
Genes (6): GP1BA, SCAMP2, RPS16, METTL9, GIPR, FRS2

Column: ADVS-7-1902880-s002.xls-All_marker_genes-Unnamed_194
Caption: Supplemental Table 1  Click here for additional data file
Genes (6): FRS3, GPD1, SF3B4, RPS21, MIOS, GIT1

Column: ADVS-7-1902880-s002.xls-All_marker_genes-Unnamed_195
Caption: Supplemental Table 1  Click here for additional data file
Genes (6): GSTO1, MMP17, FSCN2, RPS6KB1, NOP53, SFXN1

Column: ADVS-7-1902880-s002.xls-All_marker_genes-Unnamed_196
Caption: Supplemental Table 1  Click here for additional data file
Genes (6): RRS1, MNDA, GUCA1A, FSCN3, GNLY, SH2D1A

Column: ADVS-7-1902880-s002.xls-All_marker_genes-Unnamed_197
Caption: Supplemental Table 1  Click here for additional data file
Genes (6): MNT, GUF1, GOLGA4, SHMT2, FSHR, S100B

Column: ADVS-7-1902880-s002.xls-All_marker_genes-Unnamed_198
Caption: Supplemental Table 1  Click here for additional data file
Genes (6): FSTL4, SARDH, HADHB, GOLGA7, SLAMF1, MPHOSPH6

Column: ADVS-7-1902880-s002.xls-All_marker_genes-Unnamed_199
Caption: Supplemental Table 1  Click here for additional data file
Genes (6): GABRA4, MS4A4A, SCNN1D, HAUS2, SLC25A32, GOLGB1

Column: ADVS-7-1902880-s002.xls-All_marker_genes-Unnamed_200
Caption: Supplemental Table 1  Click here for additional data file
Genes (6): HCCS, GABRA6, SEC24A, GORASP2, MTF1, SLC26A4

Column: ADVS-7-1902880-s002.xls-All_marker_genes-Unnamed_201
Caption: Supplemental Table 1  Click here for additional data file
Genes (6): SMC2, SFXN1, HEXA, GAD2, GPI, MTHFR

Column: ADVS-7-1902880-s002.xls-All_marker_genes-Unnamed_202
Caption: Supplemental Table 1  Click here for additional data file
Genes (6): GCK, SGCD, HEXB, GPKOW, SOS1, MTMR14

Column: ADVS-7-1902880-s002.xls-All_marker_genes-Unnamed_203
Caption: Supplemental Table 1  Click here for additional data file
Genes (6): SGSM2, MTMR3, GPR15, SPC25, HIGD2A, GCM1

Column: ADVS-7-1902880-s002.xls-All_marker_genes-Unnamed_204
Caption: Supplemental Table 1  Click here for additional data file
Genes (6): SRF, GDF10, HMGCL, GPR25, MYO1F, SIRPG

Column: ADVS-7-1902880-s002.xls-All_marker_genes-Unnamed_205
Caption: Supplemental Table 1  Click here for additional data file
Genes (6): GPR52, SIT1, HPS1, NCF4, GDI2, STIP1

Column: ADVS-7-1902880-s002.xls-All_marker_genes-Unnamed_206
Caption: Supplemental Table 1  Click here for additional data file
Genes (6): SLAMF1, GGA2, NCOA4, STX8, GPR65, HS3ST2

Column: ADVS-7-1902880-s002.xls-All_marker_genes-Unnamed_207
Caption: Supplemental Table 1  Click here for additional data file
Genes (6): GPR68, GH1, NDST2, HSD17B12, TACC3, SLC4A5

Column: ADVS-7-1902880-s002.xls-All_marker_genes-Unnamed_208
Caption: Supplemental Table 1  Click here for additional data file
Genes (6): TAF1B, GK2, SLC6A7, HSPB7, GPSM3, NEK4

Column: ADVS-7-1902880-s002.xls-All_marker_genes-Unnamed_209
Caption: Supplemental Table 1  Click here for additional data file
Genes (6): HSPH1, NKIRAS2, SMAP1, GLYAT, TBX21, GRAP2

Column: ADVS-7-1902880-s002.xls-All_marker_genes-Unnamed_210
Caption: Supplemental Table 1  Click here for additional data file
Genes (6): HTT, GMFB, GRM3, TIPRL, SMG5, NPLOC4

Column: ADVS-7-1902880-s002.xls-All_marker_genes-Unnamed_211
Caption: Supplemental Table 1  Click here for additional data file
Genes (6): NSFL1C, STIMATE, GMIP, SNPH, GSDMD, HYAL2

Column: ADVS-7-1902880-s002.xls-All_marker_genes-Unnamed_212
Caption: Supplemental Table 1  Click here for additional data file
Genes (6): NUBP1, IARS2, SNTG2, GTF3C1, GNAT2, TMPO

Column: ADVS-7-1902880-s002.xls-All_marker_genes-Unnamed_213
Caption: Supplemental Table 1  Click here for additional data file
Genes (6): TOP3B, SOCS3, GYG1, IBTK, GNL2, OGFR

Column: ADVS-7-1902880-s002.xls-All_marker_genes-Unnamed_214
Caption: Supplemental Table 1  Click here for additional data file
Genes (6): GNRHR, GZMB, IL10, OSM, TOR1A, SORCS3

Column: ADVS-7-1902880-s002.xls-All_marker_genes-Unnamed_215
Caption: Supplemental Table 1  Click here for additional data file
Genes (6): P2RY13, TOR1AIP1, GPR18, GZMH, IL12B, SPEG

Column: ADVS-7-1902880-s002.xls-All_marker_genes-Unnamed_216
Caption: Supplemental Table 1  Click here for additional data file
Genes (6): PADI4, IPPK, GZMM, STK11, GPR25, TPX2

Column: ADVS-7-1902880-s002.xls-All_marker_genes-Unnamed_217
Caption: Supplemental Table 1  Click here for additional data file
Genes (6): STUB1, ITGAE, TTK, HAUS3, GPR3, PANK2

Column: ADVS-7-1902880-s002.xls-All_marker_genes-Unnamed_218
Caption: Supplemental Table 1  Click here for additional data file
Genes (6): UCHL5, ITGAX, PCTP, SUPT6H, GPR4, H3C1

Column: ADVS-7-1902880-s002.xls-All_marker_genes-Unnamed_219
Caption: Supplemental Table 1  Click here for additional data file
Genes (6): SYN2, ITGB1BP1, UEVLD, HIVEP3, GPRC5D, PDE6H

Column: ADVS-7-1902880-s002.xls-All_marker_genes-Unnamed_220
Caption: Supplemental Table 1  Click here for additional data file
Genes (6): PGGT1B, GPX5, HLA-A, KCMF1, USP1, TAB2

Column: ADVS-7-1902880-s002.xls-All_marker_genes-Unnamed_221
Caption: Supplemental Table 1  Click here for additional data file
Genes (6): WBP11, HLCS, GREB1, PGLS, TBCC, KCNJ1

Column: ADVS-7-1902880-s002.xls-All_marker_genes-Unnamed_222
Caption: Supplemental Table 1  Click here for additional data file
Genes (6): KCNJ5, PHKG2, ZBTB32, HMGN4, TCF20, GRIK3

Column: ADVS-7-1902880-s002.xls-All_marker_genes-Unnamed_223
Caption: Supplemental Table 1  Click here for additional data file
Genes (6): GRIN2B, PHLDA2, HMGXB3, ZCCHC4, TCF25, KCNK13

Column: ADVS-7-1902880-s002.xls-All_marker_genes-Unnamed_224
Caption: Supplemental Table 1  Click here for additional data file
Genes (6): KCNMB1, ZNF174, THAP11, GRM6, PIAS1, IBTK

Column: ADVS-7-1902880-s002.xls-All_marker_genes-Unnamed_225
Caption: Supplemental Table 1  Click here for additional data file
Genes (6): GTSE1, ICOS, ZNF668, PIKFYVE, KCTD5, CDC50B

Column: ADVS-7-1902880-s002.xls-All_marker_genes-Unnamed_226
Caption: Supplemental Table 1  Click here for additional data file
Genes (6): PILRA, CD160, TNFRSF4, IDE, WASHC5, GYS2

Column: ADVS-7-1902880-s002.xls-All_marker_genes-Unnamed_227
Caption: Supplemental Table 1  Click here for additional data file
Genes (6): H2AX, IDH3B, KIFC3, FEZ1, PLAA, TNFSF8

Column: ADVS-7-1902880-s002.xls-All_marker_genes-Unnamed_228
Caption: Supplemental Table 1  Click here for additional data file
Genes (6): PLD2, TARP, IK, TNKS2, KLHL12, HAMP

Column: ADVS-7-1902880-s002.xls-All_marker_genes-Unnamed_229
Caption: Supplemental Table 1  Click here for additional data file
Genes (6): PLEK, LAIR1, ELP1, HCRTR2, TRD, TNRC6B

Column: ADVS-7-1902880-s002.xls-All_marker_genes-Unnamed_230
Caption: Supplemental Table 1  Click here for additional data file
Genes (5): HDAC7, TOMM7, IL10RA, PLP2, LAMP1

Column: ADVS-7-1902880-s002.xls-All_marker_genes-Unnamed_231
Caption: Supplemental Table 1  Click here for additional data file
Genes (5): LDHAL6B, HECW1, TPO, PNP, IL12RB1

Column: ADVS-7-1902880-s002.xls-All_marker_genes-Unnamed_232
Caption: Supplemental Table 1  Click here for additional data file
Genes (5): IL18RAP, LILRB1, POU2F2, TPP2, H2BC13

Column: ADVS-7-1902880-s002.xls-All_marker_genes-Unnamed_233
Caption: Supplemental Table 1  Click here for additional data file
Genes (5): H2BC14, LILRB5, PPM1A, IL2RB, IFT54

Column: ADVS-7-1902880-s002.xls-All_marker_genes-Unnamed_234
Caption: Supplemental Table 1  Click here for additional data file
Genes (5): HLA-DOA, LIMD2, TRAF3IP3, IL5RA, PPM1F

Column: ADVS-7-1902880-s002.xls-All_marker_genes-Unnamed_235
Caption: Supplemental Table 1  Click here for additional data file
Genes (5): PPP1CB, HNRNPA0, TRIM46, LONP1, IMP3

Column: ADVS-7-1902880-s002.xls-All_marker_genes-Unnamed_236
Caption: Supplemental Table 1  Click here for additional data file
Genes (5): TRMT61A, INPP5E, PRKACA, LONRF3, HNRNPL

Column: ADVS-7-1902880-s002.xls-All_marker_genes-Unnamed_237
Caption: Supplemental Table 1  Click here for additional data file
Genes (5): HP1BP3, TSC1, LY86, PSTPIP1, IRF3

Column: ADVS-7-1902880-s002.xls-All_marker_genes-Unnamed_238
Caption: Supplemental Table 1  Click here for additional data file
Genes (5): UBQLN2, PTCH2, HPS4, ITGAL, M6PR

Column: ADVS-7-1902880-s002.xls-All_marker_genes-Unnamed_239
Caption: Supplemental Table 1  Click here for additional data file
Genes (5): MAPK13, HSD3B2, PTEN, ITGB7, USP10

Column: ADVS-7-1902880-s002.xls-All_marker_genes-Unnamed_240
Caption: Supplemental Table 1  Click here for additional data file
Genes (5): MAPKAP1, JMJD6, HSPA4, USP36, PTGIR

Column: ADVS-7-1902880-s002.xls-All_marker_genes-Unnamed_241
Caption: Supplemental Table 1  Click here for additional data file
Genes (5): HSPB6, USP4, JTB, MDH1, PTP4A2

Column: ADVS-7-1902880-s002.xls-All_marker_genes-Unnamed_242
Caption: Supplemental Table 1  Click here for additional data file
Genes (5): KBTBD4, HTN3, VPS33A, PTPN18, MFN1

Column: ADVS-7-1902880-s002.xls-All_marker_genes-Unnamed_243
Caption: Supplemental Table 1  Click here for additional data file
Genes (5): HTR1B, WASHC5, SLC49A3, WDR18, QKI

Column: ADVS-7-1902880-s002.xls-All_marker_genes-Unnamed_244
Caption: Supplemental Table 1  Click here for additional data file
Genes (5): ECPAS, MGST3, RAB5A, WDR59, HTR5A

Column: ADVS-7-1902880-s002.xls-All_marker_genes-Unnamed_245
Caption: Supplemental Table 1  Click here for additional data file
Genes (5): BLTP1, MRTFB, WDR6, RABGEF1, IFNA1

Column: ADVS-7-1902880-s002.xls-All_marker_genes-Unnamed_246
Caption: Supplemental Table 1  Click here for additional data file
Genes (5): RARA, KIF22, XCL1, IFNA2, MLX

Column: ADVS-7-1902880-s002.xls-All_marker_genes-Unnamed_247
Caption: Supplemental Table 1  Click here for additional data file
Genes (5): RBM41, KLHDC4, XPC, MMP19, IFNW1

Column: ADVS-7-1902880-s002.xls-All_marker_genes-Unnamed_248
Caption: Supplemental Table 1  Click here for additional data file
Genes (5): YLPM1, IKZF3, REEP4, MRM1, KLHL11

Column: ADVS-7-1902880-s002.xls-All_marker_genes-Unnamed_249
Caption: Supplemental Table 1  Click here for additional data file
Genes (5): RELA, ZAP70, IL12B, KLRB1, MRPL12

Column: ADVS-7-1902880-s002.xls-All_marker_genes-Unnamed_250
Caption: Supplemental Table 1  Click here for additional data file
Genes (5): RETN, ZBTB1, IL17A, MRPL40, KRI1

Column: ADVS-7-1902880-s002.xls-All_marker_genes-Unnamed_251
Caption: Supplemental Table 1  Click here for additional data file
Genes (5): IMP4, MRS2, KRT1, ZC3H13, RGS19

Column: ADVS-7-1902880-s002.xls-All_marker_genes-Unnamed_252
Caption: Supplemental Table 1  Click here for additional data file
Genes (5): INHBC, RHOA, MT2A, ZC3HAV1, LAIR2

Column: ADVS-7-1902880-s002.xls-All_marker_genes-Unnamed_253
Caption: Supplemental Table 1  Click here for additional data file
Genes (5): INPP5B, MTHFR, LIPT1, RHOG, ZFYVE9

Column: ADVS-7-1902880-s002.xls-All_marker_genes-Unnamed_254
Caption: Supplemental Table 1  Click here for additional data file
Genes (5): LTA, ZMYND11, IQCC, MTMR14, RIN2

Column: ADVS-7-1902880-s002.xls-All_marker_genes-Unnamed_255
Caption: Supplemental Table 1  Click here for additional data file
Genes (5): ZNF200, RIOK3, ITSN2, LTB4R2, MUL1

Column: ADVS-7-1902880-s002.xls-Marker_genes_final-Unnamed_1
Caption: Supplemental Table 1  Click here for additional data file
Genes (23): KNG1, IL18RAP, TNFRSF4, CASP5, CORO7, BLVRB, MAN1C1, KLRG1, CD27, APBA3, ARPC4, FOXP3, IFNG, ADGRG1, SELL, CD8A, CA8, AFTPH, DNAJB14, GZMK, CD2, IL7R, IL1R1

Column: ADVS-7-1902880-s002.xls-Marker_genes_final-Unnamed_2
Caption: Supplemental Table 1  Click here for additional data file
Genes (22): IL2, IL18RAP, IL4, CD3G, PSORS1C2, STAT5A, ATP6V0E1, CYP4A11, CD4, APOC3, CD8B, ATM, BMX, CRTAM, RORC, DOLK, NT5E, AHSP, CD2, CD160, AFAP1L2, C1QA

Column: ADVS-7-1902880-s002.xls-Marker_genes_final-Unnamed_3
Caption: Supplemental Table 1  Click here for additional data file
Genes (22): CCR8, IL2RB, CD4, ANXA3, DUSP4, CCND2, GMEB2, ADCY8, CCR4, GMIP, C1QB, MNAT1, CCR5, CD2, CD3G, CERK, BPI, BTNL8, ITK, IFT38, BLNK, GATA3

Column: ADVS-7-1902880-s002.xls-Marker_genes_final-Unnamed_4
Caption: Supplemental Table 1  Click here for additional data file
Genes (24): KIR2DL3, CD8B, GSTA4, SLAMF1, CLCA4, TRMT2B, CD4, CSF1R, CASP5, GZMH, SNRPN, GIMAP6, CD28, CCR7, FLT4, GZMM, CNOT1, IL21, CD5, CD38, PRR5L, C1QA, CRTAM, SCN3A

Column: ADVS-7-1902880-s002.xls-Marker_genes_final-Unnamed_5
Caption: Supplemental Table 1  Click here for additional data file
Genes (24): HS3ST3B1, ITK, SLC25A44, C1QB, CPA2, ACD, STAT1, AAK1, GLG1, FKTN, CTLA4, CLC, CXCR3, HLA-DPB1, KIR3DL2, SGCA, TNFRSF10C, LAX1, ADSL, IL17RA, KERA, CDK10, TBC1D31, CD8A

Column: ADVS-7-1902880-s002.xls-Marker_genes_final-Unnamed_6
Caption: Supplemental Table 1  Click here for additional data file
Genes (21): CAMP, HLA-DQA1, TNFRSF9, ZNF208, EIF2B2, SLAMF1, DKK3, CD4, CD8B, DPP6, ITGAM, CDKN2AIP, TTN, HMOX2, KLRB1, CXCR1, KLRG1, NCR1, ITK, FGL2, CHST12

Column: ADVS-7-1902880-s002.xls-Marker_genes_final-Unnamed_7
Caption: Supplemental Table 1  Click here for additional data file
Genes (20): CTLA4, GZMB, LY9, LTA, GPR171, IL10RA, KLRK1, IL7R, APBB2, GPR183, CXCR2, CHST12, TREM1, GZMA, LSM6, TFAP4, TCOF1, CHIT1, HSPB6, NCR3

Column: ADVS-7-1902880-s002.xls-Marker_genes_final-Unnamed_8
Caption: Supplemental Table 1  Click here for additional data file
Genes (20): KLHL3, CD8A, NAA16, CCL4, CLEC5A, PSMD4, IL2RA, FCGR3B, GZMB, KNG1, PLCG1, FASLG, MEFV, TGFBR2, NR1D1, COG4, IL21R, CTLA4, ITK, MAP4K1

Column: ADVS-7-1902880-s002.xls-Marker_genes_final-Unnamed_9
Caption: Supplemental Table 1  Click here for additional data file
Genes (20): GNLY, CCR4, RING1, FPR2, WHRN, CD8B, SLAMF1, CLIP1, CX3CR1, LY9, SPON2, CTLA4, ST8SIA1, KCNA5, ICOS, LAG3, KLRK1, MS4A1, LIMD2, CD5

Column: ADVS-7-1902880-s002.xls-Marker_genes_final-Unnamed_10
Caption: Supplemental Table 1  Click here for additional data file
Genes (19): CSF1R, NCOR2, ITIH4, GGT1, LY9, NKG7, GPR15, NMUR1, EOMES, GZMH, SF1, KCNC3, DHX16, CCR3, CYLD, HSPA6, TC2N, XCL1, SIT1

Column: ADVS-7-1902880-s002.xls-Marker_genes_final-Unnamed_11
Caption: Supplemental Table 1  Click here for additional data file
Genes (17): C1QB, EWSR1, PTGDR2, CYBB, DLEC1, KCTD5, NAA16, MEFV, PRF1, KLRB1, HTR1B, FUT8, GIMAP4, LTA, SIRPG, PADI4, GALNT8

Column: ADVS-7-1902880-s002.xls-Marker_genes_final-Unnamed_12
Caption: Supplemental Table 1  Click here for additional data file
Genes (18): SGCA, SMCP, ZAP70, ITM2A, FGR, OBSCN, GIMAP6, PYGM, CD8B, PURA, PVRIG, LILRB4, SYNGR3, NFATC3, CALY, TRIB2, PADI4, TSPAN32

Column: ADVS-7-1902880-s002.xls-Marker_genes_final-Unnamed_13
Caption: Supplemental Table 1  Click here for additional data file
Genes (18): STRN4, GZMA, NKTR, GGA1, ARHGEF1, LAG3, TINF2, CA1, S100A12, CD37, PACS1, PLXDC1, TACO1, SIT1, DVL1, LMAN2L, UBASH3A, GPR171

Column: ADVS-7-1902880-s002.xls-Marker_genes_final-Unnamed_14
Caption: Supplemental Table 1  Click here for additional data file
Genes (16): PSG11, PRF1, ZMAT5, MYO1E, NFKB1, RPP38, GRB2, TRAF3, GZMK, PLCL1, TLR8, TREML2, CD40LG, CLEC10A, CD28, EEF1D

Column: ADVS-7-1902880-s002.xls-Marker_genes_final-Unnamed_15
Caption: Supplemental Table 1  Click here for additional data file
Genes (13): TRPM6, NDFIP2, IL10RA, CRTAM, SLC17A4, RPL14, HMOX2, IFNAR1, PLD2, CYBB, PPP1R2, LRIG2, LAX1

Column: ADVS-7-1902880-s002.xls-Marker_genes_final-Unnamed_16
Caption: Supplemental Table 1  Click here for additional data file
Genes (14): SIGLEC5, TNFRSF4, IGSF6, GNLY, PPM1B, SNPH, CSF2RB, BLK, IL7R, PTCRA, PARK7, CTSW, IKZF3, RRH

Column: ADVS-7-1902880-s002.xls-Marker_genes_final-Unnamed_17
Caption: Supplemental Table 1  Click here for additional data file
Genes (15): PDCD1, WNT16, CREB5, FBXW4, KLRF1, SMR3B, ITK, CX3CR1, ATG2B, CDKN2AIP, PTGIR, IL17RA, TPP2, GPR171, LCP2

Column: ADVS-7-1902880-s002.xls-Marker_genes_final-Unnamed_18
Caption: Supplemental Table 1  Click here for additional data file
Genes (15): SIGLEC1, CCR4, CYP4F3, TRAF1, SIRPG, KLRD1, PSTPIP1, ZNF611, GZMB, CD37, LY9, ALPL, CA14, LILRA2, APBB1

Column: ADVS-7-1902880-s002.xls-Marker_genes_final-Unnamed_19
Caption: Supplemental Table 1  Click here for additional data file
Genes (15): PTPN4, FXYD7, ZFYVE9, CD19, LMTK1, NCK2, GZMH, IL7R, SNX9, CLEC10A, ZBTB40, KLRG1, MARCO, IPCEF1, SLAMF8

Column: ADVS-7-1902880-s002.xls-Marker_genes_final-Unnamed_20
Caption: Supplemental Table 1  Click here for additional data file
Genes (13): CD247, FOLR2, RALY, HRH4, KNG1, CCDC87, MMP8, SLC15A3, CD40LG, CEACAM3, CD8A, MAPKAPK5, PLCG1

Column: ADVS-7-1902880-s002.xls-Marker_genes_final-Unnamed_21
Caption: Supplemental Table 1  Click here for additional data file
Genes (12): CA1, MS4A6A, MAN1C1, LTBR, CD40LG, LIN28A, CSF2RB, TAB2, MORC2, TTN, SEPTIN9, SYT17

Column: ADVS-7-1902880-s002.xls-Marker_genes_final-Unnamed_22
Caption: Supplemental Table 1  Click here for additional data file
Genes (11): OTUD4, TDP1, PRR5L, COL19A1, MRFAP1L1, CD7, MAP3K2, CSF3R, VAV2, MOGAT2, TRADD

Column: ADVS-7-1902880-s002.xls-Marker_genes_final-Unnamed_23
Caption: Supplemental Table 1  Click here for additional data file
Genes (10): PLCG1, CD3E, PSME1, GNG3, SYT17, FBXO38, CX3CR1, CA8, TNKS2, NUP214

Column: ADVS-7-1902880-s002.xls-Marker_genes_final-Unnamed_24
Caption: Supplemental Table 1  Click here for additional data file
Genes (8): MAK, PSMC5, OSBPL11, CALY, RENBP, PLIN1, GJB4, TPR

Column: ADVS-7-1902880-s002.xls-Marker_genes_final-Unnamed_25
Caption: Supplemental Table 1  Click here for additional data file
Genes (7): RTN3, PAK2, RNF167, CRTAM, ARID5B, KRT1, SGCA

Column: ADVS-7-1902880-s002.xls-Marker_genes_final-Unnamed_26
Caption: Supplemental Table 1  Click here for additional data file
Genes (7): TOP1, CD79A, CALY, SERP1, CYP4F3, UBASH3A, SBF1

Column: ADVS-7-1902880-s002.xls-Marker_genes_final-Unnamed_27
Caption: Supplemental Table 1  Click here for additional data file
Genes (6): SF3B2, UBXN2B, TBK1, CD79B, NCK1, GATA3
